Paper: PMC10317959
Source: Rummagene, which extracts columns of genes from supplementary tables. Genes are given as human symbols even where the study used another organism, and not in the table's order.

Column: 41467_2023_39527_MOESM11_ESM.xlsx-YMCi13K_FitnessScore-Closest_TSS
Caption: displaying decreased fitness score over time for each model (Fig. 3a and Supplementary Data **7**)  Supplementary Data 7
Genes (1627): A2M AAAS AARS2 AASDH ABCA1 ABCB9 ABCC12 ABCC3 ABHD10 ABHD12B ABHD3 ABLIM1 ABTB3 ACKR3 ACO1 ACOT11 ACSL3 ACTB ACTBL2 ACTL7B ACTL8 ACTR3 ADAM12 ADAMTS6 ADAMTSL1 ADAT2 ADCY1 ADCY8 ADGRF3 ADGRG6 ADGRL2 ADGRL4 ADHFE1 ADNP ADRB2 ADTRP AFF3 AGFG2 AGK AGMO AGO2 AHCYL1 AHI1 AHNAK AHR AHRR AJUBA ALCAM ALDH3B1 ALOXE3 AMIGO2 AMOT AMOTL1 AMOTL2 ANGPTL2 ANK1 ANK2 ANK3 ANKDD1B ANKRD1 ANKRD33B ANKRD40 ANKRD50 ANKRD7 ANO3 ANO6 ANXA1 ANXA2 ANXA3 ANXA5 AOAH AP2M1 AP4B1 APBB1IP ARHGAP17 ARHGAP18 ARHGAP24 ARHGAP29 ARHGAP35 ARHGEF1 ARHGEF28 ARID1A ARID1B ARID5B ARK2N ARL14 ARL4A ARMC9 ARPC1A ARPC5L ARSJ ARX ASAH2 ASAP1 ASAP2 ASIC2 ASTN2 ASXL1 ATF1 ATF3 ATF7IP ATOH1 ATOH8 ATOX1 ATP2B1 ATP8B1 ATR ATRNL1 ATXN1 ATXN10 AURKAIP1 AVPI1 AXL AZIN1 AZIN2 B3GALT1 BABAM2 BACH1 BAIAP2 BAIAP2L1 BANF1 BANP BBC3 BBS12 BCAR1 BCAR3 BCAT1 BCKDHB BCL10 BCL3 BCL9 BCL9L BET1 BGN BHLHE40 BHLHE41 BICC1 BIRC3 BIRC5 BLK BLM BMAL2 BMF BMP3 BMPER BMPR1B BNIP1 BNIP3 BNIP3L BOD1L1 BRAP BRD8 BRINP3 BRIX1 BRPF1 BTBD3 C10orf90 C11orf68 C11orf91 C1D C1GALT1 C1QBP C1orf105 C1orf116 C1orf21 C20orf96 C2CD5 C3orf38 C8orf88 C9orf85 CALD1 CALM1 CALM3 CASD1 CASP3 CAV1 CAV3 CAVIN2 CBX4 CBX5 CBX7 CCAR2 CCBE1 CCDC107 CCDC59 CCDC88B CCDC97 CCN1 CCN2 CCND1 CCNG2 CCNH CCNI CCNL1 CCNT1 CCSER1 CCT3 CCT4 CD28 CD55 CD63 CD96 CDC123 CDC20 CDC42EP3 CDC50B CDC5L CDC6 CDC73 CDH11 CDH12 CDH13 CDH2 CDIN1 CDK12 CDK14 CDK6 CDKAL1 CDKN2C CDRT4 CDV3 CENATAC CENPF CENPP CENPU CEP120 CEP126 CEP135 CEP295NL CFAP20 CFAP298-TCP10L CFAP299 CFAP54 CFAP95 CFL2 CHCHD3 CHD1 CHEK2 CHMP2A CHN1 CHRM3 CHRNB3 CHST4 CIAO2B CIRBP CITED2 CLCF1 CLDN1 CLDN14 CLDN24 CLEC16A CLEC18B CLIP1 CLK3 CLMN CLTC CLU CMTM7 CMTR2 CNEP1R1 CNN3 CNTD1 COA5 COG3 COIL COL12A1 COL21A1 COL26A1 COL4A1 COL4A3 COL6A6 COL8A1 COL9A1 COMMD2 COPA COPB1 COPG1 COPS6 COPS7B COQ4 COTL1 COX11 COXFA4 CPEB2 CPED1 CPLX2 CPNE8 CPSF1 CPSF4 CRADD CRBN CRIM1 CRYZ CSF2 CSNK1G3 CSRNP1 CST6 CT47A11 CTAGE1 CTAGE9 CTDSP1 CTIF CTLA4 CTNNB1 CTNNBIP1 CTNND1 CTSO CUBN CUX1 CXCL1 CXCL2 CXCL8 CYBRD1 CYREN CYTH3 DAAM1 DAB2 DAP DAW1 DCAF4L2 DCHS1 DCLK2 DCP1A DCP1B DCTN6 DDAH1 DDIT4 DDR2 DDX1 DDX10 DDX19A DDX23 DDX3X DDX49 DDX55 DENND3 DGKB DGKI DHRS3 DHX29 DHX8 DIPK2A DIS3L DKK3 DLC1 DLG5 DLGAP4 DLK1 DLX4 DMAP1 DMKN DMRT3 DMRTA2 DMTF1 DNAAF10 DNAAF11 DNAH5 DNAJB12 DNAJB4 DNAJC1 DNAJC13 DOCK2 DOCK5 DOK5 DPAGT1 DPH1 DPP4 DPP9 DPYSL2 DR1 DRAP1 DRD2 DROSHA DST DSTYK DTWD1 DUSP1 DUSP4 DUT DVL2 DYNC1H1 DYNLRB1 E2F3 E2F7 EBF1 EBLN1 EBNA1BP2 ECI2 ECT2 EDC4 EDIL3 EEF1A1 EEF1AKMT1 EEF2 EFCAB5 EFHB EFNA5 EFR3B EGFR EGLN3 EHBP1 EHF EID1 EIF2D EIF2S1 EIF3A EIF3G EIF3M EIF4A1 EIF4A2 ELF1 ELK3 ELL EMP1 EMP2 ENTPD4 ENY2 EPAS1 EPB41L3 EPC2 EPG5 EPHA2 EPHA3 EPHA4 EPHA7 EPM2A EPSTI1 ERBB2 ERCC6L2 EREG ERH ERI1 ERMP1 ERRFI1 ESD ESM1 ESRRG ETAA1 ETF1 ETS1 ETS2 ETV1 ETV4 ETV5 EVA1A EVA1B EVI2B EXOC1 EXOC6 EXOSC4 EXOSC6 EYA1 EYA3 FAM107B FAM120C FAM124B FAM167A FAM193B FAM216A FAM3C FAM53B FAM9A FARSB FAT4 FBP1 FBXL18 FBXO11 FBXO4 FBXW11 FCSK FEZ2 FGB FGD4 FGF2 FGF20 FGF5 FGFBP1 FHDC1 FHIP2A FHL2 FILIP1L FJX1 FLNA FLNB FLNC FLRT2 FMNL2 FNBP1 FNIP2 FNTB FOSB FOSL1 FOXJ3 FOXM1 FOXN2 FOXO3 FOXP1 FRMD4A FRMPD4 FSCB FSCN1 FST FSTL1 FTL FTO FXN GABBR2 GABPB1 GABPB2 GAD1 GADD45A GADD45B GALNT15 GALNT16 GALNT2 GALNT4 GALNT9 GARIN2 GAS1 GAS2L1 GAS2L3 GAS6 GATB GBE1 GDAP2 GDF15 GDNF GEMIN6 GFM1 GFM2 GGH GINS1 GINS3 GIT2 GJA1 GJC1 GLIS3 GLP2R GLRA1 GLS GMDS GMPR GNAI1 GNG11 GOLGA7 GOSR2 GOT1 GOT2 GPAM GPCPD1 GPN3 GPR161 GPR39 GPR45 GPRIN1 GPX4 GREB1L GREM2 GRHL3 GRHPR GRIP1 GSG1 GSK3B GSN GSPT1 GTF2IRD1 GTF3C3 GTF3C5 GTPBP4 GYG2 GZMB H1-4 H2AC21 H3-3B H3-5 H3C4 HAPLN1 HARS1 HDAC2 HDAC7 HDAC9 HDDC2 HEATR1 HECTD1 HECTD4 HEG1 HERC4 HEXB HEXIM1 HGS HINT3 HIVEP1 HKDC1 HLCS HMGA2 HMGN4 HMMR HNF4G HNRNPF HNRNPK HOXA2 HOXA3 HPS5 HSBP1L1 HSP90AB1 HSPA9 HSPB8 HSPBAP1 HSPD1 HSPE1-MOB4 HTR1B HTR2B IARS1 ID3 ID4 IDE IDO2 IER2 IER5L IFT20 IFT56 IFT57 IFTAP IGF1R IGF2BP2 IGF2BP3 IGFBP1 IGFBP3 IGFBP6 IGSF6 IL12A IL18 IL1B IL36R ILDR2 ILF2 ILK IMP3 INO80B INO80C INPP4B INSIG2 INTS1 INTS12 INTS14 INTS9 INTU IPO13 IPO4 IQGAP1 IQGAP2 IRF2BPL IST1 ISYNA1 ITGA2 ITGB1 ITGB1BP1 ITGB2 ITGB3BP ITGB5 ITGBL1 ITPRID2 JADE1 JMJD1C JPH1 JPT2 JUN KANK1 KANSL3 KARS1 KCNH3 KCNJ6 KCNK5 KCNN2 KCNS3 KCTD11 KCTD15 KCTD4 KDM3A KDM4C KDM6B KDSR KEAP1 KIAA0586 KIAA1217 KIF13A KIF21A KIT KLF10 KLF18 KLF2 KLF4 KLF5 KLF6 KLF7 KLF9 KLHL29 KLHL42 KLRF1 KMT2A KMT2C KMT2D KMT2E KPNB1 KRR1 KRT8 KRT80 KTN1 L3HYPDH LACTB LAMA3 LAMB1 LAMB2 LARGE1 LARS1 LASP1 LATS1 LATS2 LDB1 LDLRAD4 LEKR1 LEPROT LGALS3 LHFPL2 LHFPL6 LHX2 LIF LIFR LIMCH1 LIMD1 LLGL2 LMAN1 LMNA LMTK2 LNX2 LOXL2 LPP LRATD2 LRFN5 LRP12 LRP6 LRR1 LRRC1 LRRC17 LRRC20 LRRC4C LRRC58 LRRN1 LRRN3 LRRTM4 LSM5 LTBP2 LYRM1 LYST MAB21L3 MAD2L1BP MAF MAFF MAGEB17 MAGI1 MAGI3 MALSU1 MAML3 MAP2 MAP2K3 MAP3K14 MAP4 MARCKS MARK3 MARVELD1 MAT2A MATN2 MB MB21D2 MBNL1 MBNL2 MBOAT1 MBP MCC MCHR1 MCL1 MDFIC MDM4 MECOM MED15 MED18 MED23 MED27 MEF2C MELTF MET METTL4 METTL8 MFSD1 MGAT4C MGME1 MICU2 MICU3 MID1 MIDN MIMS1 MINAR1 MIP MIS18BP1 MITF MKRN2 MLPH MME MMP10 MMP13 MNT MOB1A MOB1B MOB3B MPP4 MRPL1 MRPL3 MRPL42 MRPL44 MRPL48 MRPL53 MRPL58 MRPS15 MRPS18C MRPS22 MRPS23 MRPS24 MRPS33 MRRF MSI2 MSL2 MSLN MSRB2 MSRB3 MST1 MT2A MTAP MTCL1 MTERF3 MTFP1 MTHFD2L MTHFR MTIF2 MTNR1A MTSS2 MTUS1 MUSK MXD3 MYC MYEOV MYO1B MYOF MYPN MYRFL NAA20 NAALADL2 NAB1 NAB2 NABP1 NACA NAE1 NAMPT NANOS1 NANOS3 NANS NAP1L1 NBEA NBN NCBP3 NCOR2 NDC1 NDRG1 NDUFC1 NDUFS7 NEDD4L NEDD8 NEK10 NEK6 NEK7 NEK8 NEK9 NEMF NES NF2 NFE2L1 NFE2L2 NFIL3 NFIX NFX1 NHSL1 NIBAN2 NID2 NIP7 NKX2-6 NLE1 NMBR NME7 NMT2 NOC3L NOD1 NOL8 NOLC1 NOP14 NOP16 NOSIP NPAS3 NPC1 NPHP4 NPLOC4 NR2F2 NR3C1 NR4A1 NR4A3 NRP1 NRSN1 NRXN1 NSFL1C NSL1 NSMAF NSMCE2 NT5E NTM NTPCR NUDCD3 NUDT21 NUDT6 NUDT9 NUF2 NUFIP1 NUP107 NUP133 NUP160 NUP37 NUP93 NUS1 NUTF2 OGDH OGT OMG OPA1 OR14K1 OR2AE1 OR4D9 OR51B6 OR6S1 OSBPL11 OSBPL1A OSBPL3 OSBPL8 OSR1 OTOGL OTOL1 OXR1 OXSM P3H2 PADI2 PAG1 PALLD PALM2AKAP2 PAM PAN2 PANK3 PARD3 PCBP2 PCDH7 PCDHAC2 PCID2 PCNX4 PCOLCE PDCD10 PDCD1LG2 PDE4D PDE9A PDGFA PDGFC PDLIM2 PDLIM5 PDXK PFDN1 PFDN2 PFKM PGM1 PGM2 PGM3 PGPEP1L PHACTR2 PHAX PHF3 PHF5A PHGDH PHIP PHLDA1 PHLDB2 PICK1 PIGV PIK3C2A PIK3CB PIK3CG PIK3R6 PIKFYVE PIP4K2A PIP5K1B PITPNM3 PJA2 PKD2 PKIB PKM PLA2G4A PLAC8 PLAC9 PLAU PLAUR PLB1 PLCB4 PLCE1 PLCL2 PLCXD3 PLCZ1 PLD6 PLEC PLEKHA2 PLEKHG2 PLEKHG3 PLEKHG4B PLEKHG5 PLK1 PLXNA1 PLXNC1 PMEL PMP22 PMS1 PNPT1 POC1A POC1B-GALNT4 POFUT3 POLE3 POLG2 POLI POLR2A POLR2C POLR2D POLR2I POLR2L POLR3B POLR3F POMGNT2 POMT2 POSTN POU5F2 PPARGC1A PPFIA2 PPIF PPIL1 PPL PPM1E PPP1CC PPP1R12A PPP1R12B PPP1R15A PPP1R15B PPP1R36 PPP2CA PPP2R2A PPTC7 PQBP1 PRAG1 PRDM2 PRDM8 PREX1 PRKACB PRKAG2 PRKCE PRKCH PRMT5 PRMT7 PRNP PROK1 PRPF19 PRPF38A PRPF40A PRPF8 PRPSAP1 PRR11 PRRC2C PRRG1 PRSS23 PRUNE2 PSEN2 PSMA1 PSMA3 PSMA6 PSMB3 PSMD7 PTBP1 PTCD2 PTCHD4 PTGFR PTK2 PTMA PTP4A2 PTPA PTPN1 PTPN11 PTPN14 PTPN21 PTPRK PTPRM PTPRT PUM2 PUM3 PWWP2A PXDC1 PXN PYGB PYGL QDPR QTMAN R3HCC1 RAB11FIP1 RAB34 RAB38 RAB5B RAC1 RACK1 RAD18 RAD23B RAD51AP2 RAD51B RAI1 RAI14 RALY RAN RANBP2 RAP1GDS1 RAP2B RAPGEF1 RAPGEF2 RAPGEF6 RARB RASA3 RASAL2 RASGRP3 RASL11B RBBP5 RBM24 RBM25 RBM28 RBM39 RBM48 RBMS1 RBMS3 RBPJ RBPJL RBSN RCN1 RELN REPS1 REXO5 RGPD1 RGS1 RGS20 RGS3 RGS9 RHOJ RHOU RICTOR RIN2 RIOK3 RIPOR1 RIPOR2 RIPOR3 RLN2 RND3 RNF145 RNLS ROBO2 RPA1 RPGRIP1L RPIA RPL10A RPL11 RPL12 RPL14 RPL18 RPL18A RPL19 RPL22L1 RPL23 RPL24 RPL27 RPL29 RPL3 RPL31 RPL32 RPL37 RPL4 RPL5 RPL7 RPL7A RPLP0 RPLP2 RPS11 RPS12 RPS13 RPS15A RPS17 RPS19 RPS20 RPS24 RPS27A RPS29 RPS3 RPS6 RPS6KA3 RPS8 RPS9 RPTN RRAS RRAS2 RRM1 RRM2 RRP12 RSAD1 RSRC2 RSU1 RTKN RTN4 RTTN RUNX1 RUNX2 RUSC2 RUVBL1 RUVBL2 RXFP1 RXFP2 RYBP RYR3 S100A10 S100A2 SACK1C SACM1L SAE1 SAMD4A SAMD9 SARDH SASH1 SATB1 SATB2 SAV1 SCAF1 SCEL SCG2 SCHIP1 SCNM1 SDE2 SDK1 SEC14L1 SEC22B SEH1L SELENOF SEMA3C SEMA3D SEPTIN9 SERPINB1 SERPINB2 SERPINE1 SERTAD1 SETMAR SF3A1 SF3A2 SF3B3 SF3B4 SF3B5 SF3B6 SGK1 SH2B1 SH2D4A SH3D19 SH3RF1 SHC4 SHCBP1 SHROOM3 SIPA1L3 SIX5 SKA2 SKIDA1 SLAMF1 SLC16A7 SLC1A2 SLC22A16 SLC22A3 SLC24A5 SLC25A13 SLC25A25 SLC25A26 SLC25A37 SLC26A7 SLC27A2 SLC28A1 SLC29A3 SLC30A7 SLC33A1 SLC35B1 SLC35B2 SLC35F2 SLC35F4 SLC38A1 SLC38A2 SLC39A11 SLC3A1 SLC43A3 SLC44A3 SLC45A1 SLC4A8 SLC7A11 SLC7A14 SLC8A1 SLC9A1 SLC9A8 SLC9B1 SLCO2A1 SLFN11 SLFN5 SLIT2 SLIT3 SLITRK6 SLMAP SMAD3 SMG8 SMG9 SMIM21 SMIM23 SMIM24 SMIM30 SMIM38 SMPDL3A SMS SMYD2 SNAPC5 SNRNP200 SNRPC SNRPD1 SNRPD2 SNRPE SNTN SNX19 SOBP SOCS1 SOCS2 SOCS3 SORBS1 SORBS2 SOX10 SOX11 SOX5 SOX9 SPANXN1 SPCS3 SPEG SPOP SREBF1 SRGAP1 SRP68 SRRD SRSF3 SRSF7 SSBP2 SSPN SSR3 SSTR1 ST8SIA1 ST8SIA5 STAM2 STARD13 STAT1 STAT4 STC1 STK17A STK24 STK3 STK4 STMN1 STMND1 STOML2 STPG4 STRIP2 STUM STX11 STX18 STXBP6 SUDS3 SUGCT SUMF2 SUN1 SUPT16H SUPT20HL1 SUPT5H SUPT6H SUPT7L SURF6 SUSD1 SVIL SYCE1L SYNPO SYNPO2 SYNPR SYS1 SYTL2 TACC3 TACR1 TAF11 TANC1 TANK TARS1 TASP1 TAX1BP1 TBC1D1 TBC1D10A TBC1D23 TBC1D8 TBL3 TBX3 TBX4 TDRD15 TEAD1 TEAD2 TEAD3 TEAD4 TENM2 TENM3 TERF2 TEX14 TEX26 TEX47 TFAP2A TFAP2C TFPI TGFBI TGFBR2 TGM2 TGS1 THAP3 THBS1 THEM4 THOC6 THSD4 THUMPD2 TIAM1 TICAM1 TIMM10 TIPARP TJP1 TJP2 TK1 TKFC TLE1 TLL1 TM4SF18 TMCC1 TMEM102 TMEM117 TMEM144 TMEM170A TMEM234 TMEM242 TMEM248 TMEM270 TMTC1 TMTC2 TMTC3 TNFAIP3 TNFRSF12A TNFRSF19 TNFSF18 TNIP1 TNNT2 TNPO1 TNRC18 TNS1 TNS3 TOP1 TOP2A TOR1AIP1 TOX TOX2 TOX4 TPBG TPD52L1 TPK1 TRAF1 TRAF4 TRAK2 TRAPPC9 TRIB1 TRIM2 TRIM24 TRIM37 TRIM44 TRIM55 TRIML1 TRIO TRIP10 TRIP6 TRIQK TRMT2A TRMT5 TRPS1 TSC1 TSC22D2 TSEN15 TSLP TSN TSPAN12 TSPAN2 TSPAN3 TSPAN4 TTC39B TTC8 TTLL4 TTLL5 TUBGCP3 TUT1 TWIST2 TXK TXNRD1 TXNRD3 U2SURP UACA UBC UBE2D3 UBE2H UBXN4 UGP2 UHRF1 UIMC1 UMAD1 UNC5C UPP1 UQCRHL USP10 USP15 USP25 USP35 USP5 USPL1 UTP3 UTRN UTS2B VAC14 VANGL2 VCL VCP VCX3A VGLL1 VGLL2 VGLL3 VGLL4 VLDLR VPS13D VPS28 VPS51 VPS53 VRK1 VWC2 VXN WASL WBP11 WDR24 WDR31 WDR36 WDR43 WDR75 WEE1 WSB2 WTIP WWC1 WWC2 WWC3 WWP2 XAB2 XPNPEP1 XPO1 XPO6 YAP1 YTHDF3 YWHAB YWHAE ZBTB10 ZBTB20 ZBTB38 ZBTB40 ZC3H10 ZC3HC1 ZCCHC8 ZFAT ZFHX3 ZFP36L1 ZFP42 ZFP64 ZFPM2 ZFYVE28 ZMIZ1 ZMYM4 ZMYND11 ZNF148 ZNF165 ZNF175 ZNF23 ZNF335 ZNF34 ZNF367 ZNF385D ZNF410 ZNF438 ZNF462 ZNF511 ZNF608 ZNF609 ZNF621 ZNF655 ZNF696 ZNF704 ZNF706 ZNF839 ZNHIT6 ZSWIM6 ZZZ3

Column: 41467_2023_39527_MOESM11_ESM.xlsx-YMCi13K_FitnessScore-Putative_target_gene
Caption: displaying decreased fitness score over time for each model (Fig. 3a and Supplementary Data **7**)  Supplementary Data 7
Genes (35): AAAS ARHGAP29 ATR BACH1 BCAR1 BRAP CCND1 CDK12 FOSB FOSL1 HNRNPF INO80B INO80C JUN KEAP1 KRT8 MCL1 MDM4 MED23 MITF MYC NDC1 NR2F2 NR4A3 NUP37 PAX3 PMEL PPP1R15A PRMT5 RASGRP3 RPS6KA3 SOX10 TFAP2A TPK1 YAP1

Column: 41467_2023_Article_39527.pdf-3-ETS1
Genes (8): ELF5 ELK1 ETS2 FEV FLI1 STAT3 USF1 USF2

Column: 41467_2023_39527_MOESM1_ESM.pdf-339-Unnamed_0
Caption: canonical Hippo target gene CYR61 in cellular models of both lineages (Figs. 1a and S**1A**)  Supplementary Information
Genes (7): CTCF MITF PAX3 POLR2A SOX10 TFAP2A YAP1

Column: 41467_2023_39527_MOESM9_ESM.xlsx-YMCi13K_Library-Gene_Name
Caption: each lineage over time, following same strategy used for our YMCi-160K library (Supplementary Data **5**)  Supplementary Data 5
Genes (1686): A2M AAAS AARS2 AASDH ABCA1 ABCB9 ABCC12 ABCC3 ABHD10 ABHD12B ABHD3 ABLIM1 ABTB3 ACKR3 ACO1 ACOT11 ACSL3 ACTB ACTBL2 ACTL7B ACTL8 ACTR3 ADAM12 ADAMTS6 ADAMTSL1 ADAT2 ADCY1 ADCY8 ADGRF3 ADGRG6 ADGRL2 ADGRL4 ADHFE1 ADNP ADRB2 ADTRP AFF3 AGFG2 AGK AGMO AGO2 AHCYL1 AHI1 AHNAK AHR AHRR AJUBA ALCAM ALDH3B1 ALOXE3 AMIGO2 AMOT AMOTL1 AMOTL2 ANGPTL2 ANK1 ANK2 ANK3 ANKDD1B ANKRD1 ANKRD33B ANKRD40 ANKRD50 ANKRD7 ANO3 ANO6 ANXA1 ANXA2 ANXA3 ANXA5 AOAH AP2M1 AP4B1 APBB1IP ARHGAP17 ARHGAP18 ARHGAP24 ARHGAP29 ARHGAP35 ARHGEF1 ARHGEF28 ARID1A ARID1B ARID5B ARK2N ARL14 ARL16 ARL4A ARMC9 ARPC1A ARPC5L ARSJ ARX ASAH2 ASAP1 ASAP2 ASIC2 ASTN2 ASXL1 ATF1 ATF3 ATF7IP ATOH1 ATOH8 ATOX1 ATP2B1 ATP8B1 ATR ATRNL1 ATXN1 ATXN10 AURKAIP1 AVPI1 AXL AZIN1 AZIN2 B3GALT1 BABAM2 BACH1 BAIAP2 BAIAP2L1 BANF1 BANP BBC3 BBS12 BCAR1 BCAR3 BCAT1 BCKDHB BCL10 BCL3 BCL9 BCL9L BET1 BGN BHLHE40 BHLHE41 BICC1 BIRC3 BIRC5 BLK BLM BMAL2 BMF BMP3 BMPER BMPR1B BNIP1 BNIP3 BNIP3L BOD1L1 BRAP BRD8 BRINP3 BRIX1 BRPF1 BTBD3 C10orf90 C11orf68 C11orf91 C12orf60 C1D C1GALT1 C1QBP C1orf105 C1orf116 C1orf21 C20orf96 C2CD5 C3orf38 C8orf88 C9orf85 CALD1 CALM1 CALM3 CASD1 CASP3 CAV1 CAV3 CAVIN2 CBX4 CBX5 CBX7 CCAR2 CCBE1 CCDC107 CCDC59 CCDC88B CCDC97 CCN1 CCN2 CCND1 CCNG2 CCNH CCNI CCNL1 CCNT1 CCSER1 CCT3 CCT4 CD28 CD55 CD63 CD96 CDC123 CDC20 CDC42EP3 CDC50B CDC5L CDC6 CDC73 CDH11 CDH12 CDH13 CDH2 CDIN1 CDK12 CDK14 CDK6 CDKAL1 CDKN2C CDRT4 CDV3 CENATAC CENPF CENPP CENPU CEP120 CEP126 CEP135 CEP295NL CES2 CFAP20 CFAP298 CFAP298-TCP10L CFAP299 CFAP54 CFAP95 CFL2 CGGBP1 CHCHD3 CHD1 CHEK2 CHMP2A CHN1 CHRM3 CHRNB3 CHST4 CIAO2B CIRBP CITED2 CLCF1 CLDN1 CLDN14 CLDN24 CLEC16A CLEC18B CLIP1 CLK3 CLMN CLTC CLU CMTM7 CMTR2 CNEP1R1 CNN3 CNTD1 COA5 COG3 COIL COL12A1 COL21A1 COL26A1 COL4A1 COL4A3 COL6A6 COL8A1 COL9A1 COMMD2 COPA COPB1 COPE COPG1 COPS6 COPS7B COQ4 COTL1 COX11 COXFA4 CPEB2 CPED1 CPLX2 CPNE8 CPSF1 CPSF4 CRADD CRBN CRIM1 CRYZ CSF2 CSNK1G3 CSRNP1 CST6 CT47A11 CTAGE1 CTAGE9 CTDSP1 CTIF CTLA4 CTNNB1 CTNNBIP1 CTNND1 CTSO CUBN CUL4A CUX1 CXCL1 CXCL2 CXCL8 CYBRD1 CYREN CYTH3 DAAM1 DAB2 DAP DAW1 DCAF17 DCAF4L2 DCHS1 DCLK2 DCLRE1B DCP1A DCP1B DCTN6 DDAH1 DDIT4 DDR2 DDX1 DDX10 DDX19A DDX23 DDX3X DDX49 DDX55 DENND3 DGKB DGKI DHRS3 DHX29 DHX8 DIPK2A DIS3L DKK3 DLC1 DLG5 DLGAP4 DLK1 DLX4 DMAP1 DMKN DMRT3 DMRTA2 DMTF1 DNAAF10 DNAAF11 DNAH5 DNAJB12 DNAJB4 DNAJC1 DNAJC13 DOCK2 DOCK5 DOK5 DPAGT1 DPH1 DPP4 DPP9 DPYSL2 DR1 DRAP1 DRD2 DROSHA DST DSTYK DTWD1 DUSP1 DUSP4 DUT DVL2 DYNC1H1 DYNLRB1 DZANK1 E2F3 E2F7 EBF1 EBLN1 EBNA1BP2 ECI2 ECT2 EDC4 EDIL3 EEF1A1 EEF1AKMT1 EEF2 EFCAB5 EFCAB7 EFHB EFNA5 EFR3B EGFR EGLN3 EHBP1 EHF EID1 EIF1AD EIF2D EIF2S1 EIF3A EIF3G EIF3M EIF4A1 EIF4A2 ELF1 ELK3 ELL EMP1 EMP2 ENTPD4 ENY2 EPAS1 EPB41L3 EPC2 EPG5 EPHA2 EPHA3 EPHA4 EPHA7 EPM2A EPSTI1 ERBB2 ERCC6L2 EREG ERH ERI1 ERMP1 ERRFI1 ESD ESM1 ESRRG ETAA1 ETF1 ETS1 ETS2 ETV1 ETV4 ETV5 EVA1A EVA1B EVI2B EXOC1 EXOC6 EXOSC4 EXOSC6 EYA1 EYA3 FAM107B FAM120C FAM124B FAM167A FAM193B FAM216A FAM227B FAM3C FAM53B FAM9A FARSB FAT4 FBP1 FBXL18 FBXO11 FBXO4 FBXW11 FCSK FEZ2 FGB FGD4 FGF11 FGF2 FGF20 FGF5 FGFBP1 FHDC1 FHIP2A FHL2 FILIP1L FJX1 FLNA FLNB FLNC FLRT2 FMNL2 FNBP1 FNIP2 FNTB FOSB FOSL1 FOXJ3 FOXM1 FOXN2 FOXO3 FOXP1 FRMD4A FRMPD4 FSCB FSCN1 FST FSTL1 FTL FTO FXN GABBR2 GABPB1 GABPB2 GAD1 GADD45A GADD45B GALNT15 GALNT16 GALNT2 GALNT4 GALNT9 GARIN2 GAS1 GAS2L1 GAS2L3 GAS6 GATB GBE1 GDAP2 GDF15 GDNF GEMIN6 GFM1 GFM2 GGH GINS1 GINS3 GIT2 GJA1 GJC1 GLIS3 GLP2R GLRA1 GLS GMDS GMPR GNAI1 GNG11 GOLGA7 GOSR2 GOT1 GOT2 GPAM GPCPD1 GPN3 GPR161 GPR39 GPR45 GPRIN1 GPX4 GREB1L GREM2 GRHL3 GRHPR GRIP1 GSG1 GSK3B GSN GSPT1 GSTA4 GTF2IRD1 GTF3C3 GTF3C5 GTPBP4 GYG2 GZMB H1-4 H2AC21 H3-3B H3-5 H3C4 HAPLN1 HARS1 HARS2 HDAC2 HDAC7 HDAC9 HDDC2 HEATR1 HECTD1 HECTD4 HEG1 HELQ HERC4 HEXB HEXIM1 HGS HIGD2A HINT3 HIVEP1 HKDC1 HLCS HMGA2 HMGN4 HMMR HNF4G HNRNPF HNRNPK HOMER3 HOXA2 HOXA3 HPS4 HPS5 HSBP1L1 HSP90AB1 HSPA9 HSPB8 HSPBAP1 HSPD1 HSPE1-MOB4 HSPH1 HTR1B HTR2B HTRA4 IARS1 ID3 ID4 IDE IDO2 IER2 IER5L IFT20 IFT56 IFT57 IFTAP IGF1R IGF2BP2 IGF2BP3 IGFBP1 IGFBP3 IGFBP6 IGSF6 IL12A IL18 IL1B IL36R ILDR2 ILF2 ILK IMP3 INO80B INO80C INPP4B INSIG2 INTS1 INTS12 INTS14 INTS9 INTU IPO13 IPO4 IQGAP1 IQGAP2 IRF2BPL IST1 ISYNA1 ITGA2 ITGB1 ITGB1BP1 ITGB2 ITGB3BP ITGB5 ITGBL1 ITPRID2 JADE1 JMJD1C JPH1 JPT2 JUN KANK1 KANSL3 KARS1 KCNH3 KCNJ6 KCNK5 KCNN2 KCNS3 KCTD11 KCTD15 KCTD4 KDM3A KDM4C KDM6B KDSR KEAP1 KIAA0586 KIAA1217 KIF13A KIF20A KIF21A KIT KLF10 KLF18 KLF2 KLF4 KLF5 KLF6 KLF7 KLF9 KLHL29 KLHL42 KLRF1 KMT2A KMT2C KMT2D KMT2E KNTC1 KPNB1 KRR1 KRT8 KRT80 KTN1 L3HYPDH LACTB LAMA3 LAMB1 LAMB2 LARGE1 LARS1 LASP1 LATS1 LATS2 LDB1 LDLRAD4 LEKR1 LEPROT LGALS3 LHFPL2 LHFPL6 LHX2 LIF LIFR LIMCH1 LIMD1 LLGL2 LMAN1 LMNA LMTK2 LNX2 LOXL2 LPP LRATD2 LRFN5 LRP12 LRP6 LRR1 LRRC1 LRRC17 LRRC20 LRRC4C LRRC58 LRRN1 LRRN3 LRRTM4 LSM5 LTBP2 LYRM1 LYST MAB21L3 MAD2L1BP MAF MAFF MAGEB17 MAGI1 MAGI3 MALSU1 MAML3 MAP2 MAP2K3 MAP3K14 MAP4 MAPK8IP3 MARCKS MARK3 MARVELD1 MAT2A MATN2 MB MB21D2 MBNL1 MBNL2 MBOAT1 MBP MCC MCHR1 MCL1 MDFIC MDM4 MECOM MED15 MED18 MED23 MED27 MEF2C MELTF MET METTL4 METTL8 MFF MFSD1 MGAT4C MGME1 MICU2 MICU3 MID1 MIDN MIMS1 MINAR1 MIP MIS18BP1 MITF MKRN2 MLPH MME MMP10 MMP13 MNT MOB1A MOB1B MOB3B MPP4 MRPL1 MRPL3 MRPL42 MRPL44 MRPL48 MRPL53 MRPL58 MRPS15 MRPS18C MRPS22 MRPS23 MRPS24 MRPS33 MRRF MSI2 MSL2 MSLN MSRB2 MSRB3 MST1 MT2A MTAP MTCL1 MTERF3 MTFP1 MTHFD2L MTHFR MTIF2 MTNR1A MTREX MTSS2 MTUS1 MUSK MXD3 MYC MYEOV MYO1B MYOF MYPN MYRFL NAA20 NAALADL2 NAB1 NAB2 NABP1 NACA NAE1 NAMPT NANOS1 NANOS3 NANS NAP1L1 NBEA NBN NCBP3 NCOR2 NDC1 NDRG1 NDUFC1 NDUFS7 NEDD4L NEDD8 NEK10 NEK6 NEK7 NEK8 NEK9 NEMF NES NF2 NFE2L1 NFE2L2 NFIL3 NFIX NFX1 NHSL1 NIBAN2 NID2 NIP7 NKX2-6 NLE1 NMBR NME7 NMT2 NOC3L NOD1 NOL8 NOLC1 NOP14 NOP16 NOSIP NPAS3 NPC1 NPHP4 NPLOC4 NR2F2 NR3C1 NR4A1 NR4A3 NRP1 NRSN1 NRXN1 NSFL1C NSL1 NSMAF NSMCE2 NT5E NTM NTPCR NUDCD1 NUDCD3 NUDT21 NUDT5 NUDT6 NUDT9 NUF2 NUFIP1 NUP107 NUP133 NUP160 NUP37 NUP93 NUS1 NUTF2 OGDH OGT OMG OPA1 OR14K1 OR2AE1 OR4D9 OR51B6 OR6S1 OSBPL11 OSBPL1A OSBPL3 OSBPL8 OSR1 OTOGL OTOL1 OXR1 OXSM P3H2 PADI2 PAG1 PALLD PALM2AKAP2 PAM PAN2 PANK3 PARD3 PARPBP PCBP2 PCDH7 PCDHAC2 PCID2 PCNX4 PCOLCE PDCD10 PDCD1LG2 PDE4D PDE9A PDGFA PDGFC PDLIM2 PDLIM5 PDXK PEX1 PEX3 PFDN1 PFDN2 PFKM PGM1 PGM2 PGM3 PGPEP1L PHACTR2 PHAX PHF3 PHF5A PHGDH PHIP PHLDA1 PHLDB2 PICK1 PIGV PIK3C2A PIK3CB PIK3CG PIK3R6 PIKFYVE PIP4K2A PIP5K1B PITPNM3 PJA2 PKD2 PKIB PKM PLA2G4A PLAC8 PLAC9 PLAU PLAUR PLB1 PLCB4 PLCE1 PLCL2 PLCXD3 PLCZ1 PLD6 PLEC PLEKHA2 PLEKHG2 PLEKHG3 PLEKHG4B PLEKHG5 PLK1 PLXNA1 PLXNC1 PMEL PMP22 PMS1 PNO1 PNPT1 POC1A POC1B-GALNT4 POFUT3 POLE3 POLG2 POLI POLR2A POLR2C POLR2D POLR2I POLR2L POLR3B POLR3F POMGNT2 POMT2 POSTN POU5F2 PPARGC1A PPFIA2 PPIF PPIL1 PPL PPM1E PPP1CC PPP1R12A PPP1R12B PPP1R15A PPP1R15B PPP1R36 PPP2CA PPP2R2A PPTC7 PQBP1 PRAG1 PRDM2 PRDM8 PREX1 PRKACB PRKAG2 PRKCE PRKCH PRMT5 PRMT7 PRNP PROK1 PRPF19 PRPF38A PRPF40A PRPF8 PRPSAP1 PRR11 PRRC2C PRRG1 PRSS23 PRUNE2 PSEN2 PSMA1 PSMA3 PSMA6 PSMB3 PSMD7 PTBP1 PTCD1 PTCD2 PTCHD4 PTDSS1 PTGFR PTK2 PTMA PTP4A2 PTPA PTPN1 PTPN11 PTPN14 PTPN21 PTPRK PTPRM PTPRT PUM2 PUM3 PWWP2A PXDC1 PXN PYGB PYGL QDPR QTMAN R3HCC1 RAB11FIP1 RAB2B RAB34 RAB38 RAB5B RAC1 RACK1 RAD1 RAD18 RAD23B RAD51AP2 RAD51B RAI1 RAI14 RALY RAN RANBP1 RANBP2 RAP1GDS1 RAP2B RAPGEF1 RAPGEF2 RAPGEF6 RARB RASA3 RASAL2 RASGRP3 RASL11B RBBP5 RBM24 RBM25 RBM28 RBM39 RBM48 RBMS1 RBMS3 RBPJ RBPJL RBSN RCN1 RELN REPS1 REXO5 RGPD1 RGS1 RGS20 RGS3 RGS5 RGS9 RHNO1 RHOJ RHOU RICTOR RIN2 RIOK3 RIPOR1 RIPOR2 RIPOR3 RLN2 RND3 RNF145 RNLS ROBO2 RPA1 RPGRIP1L RPIA RPL10A RPL11 RPL12 RPL14 RPL18 RPL18A RPL19 RPL22L1 RPL23 RPL24 RPL27 RPL29 RPL3 RPL31 RPL32 RPL37 RPL4 RPL5 RPL7 RPL7A RPLP0 RPLP2 RPS11 RPS12 RPS13 RPS15A RPS17 RPS19 RPS2 RPS20 RPS24 RPS27A RPS29 RPS3 RPS6 RPS6KA3 RPS8 RPS9 RPTN RRAS RRAS2 RRM1 RRM2 RRP12 RRP8 RSAD1 RSRC2 RSU1 RTKN RTN4 RTTN RUNX1 RUNX2 RUSC2 RUVBL1 RUVBL2 RXFP1 RXFP2 RYBP RYR3 S100A10 S100A2 SACK1C SACM1L SAE1 SAMD4A SAMD9 SARDH SASH1 SATB1 SATB2 SAV1 SCAF1 SCEL SCG2 SCHIP1 SCNM1 SDE2 SDK1 SEC14L1 SEC22B SEH1L SELENOF SEMA3C SEMA3D SENP1 SEPTIN9 SERPINB1 SERPINB2 SERPINE1 SERTAD1 SETMAR SF3A1 SF3A2 SF3B3 SF3B4 SF3B5 SF3B6 SGK1 SH2B1 SH2D4A SH3D19 SH3RF1 SHC4 SHCBP1 SHROOM3 SIPA1L3 SIX5 SKA2 SKIDA1 SLAMF1 SLC16A7 SLC1A2 SLC22A16 SLC22A3 SLC24A5 SLC25A13 SLC25A25 SLC25A26 SLC25A37 SLC26A7 SLC27A2 SLC28A1 SLC29A3 SLC30A7 SLC33A1 SLC35B1 SLC35B2 SLC35F2 SLC35F4 SLC38A1 SLC38A2 SLC38A6 SLC39A11 SLC39A9 SLC3A1 SLC43A3 SLC44A3 SLC45A1 SLC4A8 SLC7A11 SLC7A14 SLC8A1 SLC9A1 SLC9A8 SLC9B1 SLCO2A1 SLFN11 SLFN5 SLIT2 SLIT3 SLITRK6 SLMAP SMAD3 SMG8 SMG9 SMIM21 SMIM23 SMIM24 SMIM30 SMIM38 SMPDL3A SMS SMYD2 SNAPC5 SNRNP200 SNRPC SNRPD1 SNRPD2 SNRPE SNTN SNX19 SOBP SOCS1 SOCS2 SOCS3 SORBS1 SORBS2 SOX10 SOX11 SOX5 SOX9 SPANXN1 SPCS3 SPEG SPHK2 SPOP SPRYD4 SREBF1 SRGAP1 SRP68 SRRD SRSF3 SRSF7 SSBP2 SSPN SSR3 SSTR1 ST8SIA1 ST8SIA5 STAM2 STARD13 STAT1 STAT4 STC1 STK17A STK24 STK3 STK4 STMN1 STMND1 STOML2 STPG4 STRIP2 STUM STX11 STX18 STXBP6 SUDS3 SUGCT SUMF2 SUN1 SUPT16H SUPT20HL1 SUPT5H SUPT6H SUPT7L SURF6 SUSD1 SVIL SYCE1L SYNPO SYNPO2 SYNPR SYS1 SYTL2 TACC3 TACR1 TAF11 TANC1 TANK TARS1 TASP1 TATDN3 TAX1BP1 TBC1D1 TBC1D10A TBC1D23 TBC1D8 TBL3 TBX3 TBX4 TDRD15 TEAD1 TEAD2 TEAD3 TEAD4 TENM2 TENM3 TERF2 TEX14 TEX26 TEX47 TFAP2A TFAP2C TFPI TGFBI TGFBR2 TGM2 TGS1 THAP3 THBS1 THEM4 THOC6 THSD4 THUMPD2 TIAM1 TICAM1 TIMM10 TIMM9 TIPARP TJP1 TJP2 TK1 TKFC TLE1 TLL1 TM4SF18 TMCC1 TMEM102 TMEM117 TMEM144 TMEM170A TMEM234 TMEM242 TMEM248 TMEM270 TMEM68 TMTC1 TMTC2 TMTC3 TNFAIP3 TNFRSF12A TNFRSF19 TNFSF18 TNIP1 TNNT2 TNPO1 TNRC18 TNS1 TNS3 TOB1 TOP1 TOP2A TOR1AIP1 TOX TOX2 TOX4 TPBG TPD52L1 TPK1 TRAF1 TRAF4 TRAK2 TRAM1 TRAPPC9 TRIB1 TRIM2 TRIM24 TRIM37 TRIM44 TRIM55 TRIML1 TRIO TRIP10 TRIP6 TRIQK TRMT2A TRMT5 TRPS1 TRUB2 TSC1 TSC22D2 TSEN15 TSLP TSN TSPAN12 TSPAN2 TSPAN3 TSPAN4 TTC28 TTC39B TTC8 TTLL4 TTLL5 TUBGCP3 TUT1 TWIST2 TXK TXNRD1 TXNRD3 TYW3 U2SURP UACA UBC UBE2D3 UBE2H UBXN4 UGP2 UHRF1 UIMC1 UMAD1 UNC50 UNC5C UPP1 UQCRHL USP10 USP15 USP25 USP35 USP5 USPL1 UTP3 UTRN UTS2B VAC14 VANGL2 VCL VCP VCX3A VGLL1 VGLL2 VGLL3 VGLL4 VLDLR VPS13D VPS28 VPS51 VPS53 VRK1 VWC2 VXN WASL WBP11 WBP4 WDR24 WDR31 WDR36 WDR43 WDR75 WEE1 WSB2 WTIP WWC1 WWC2 WWC3 WWP2 XAB2 XPNPEP1 XPO1 XPO6 YAP1 YTHDF3 YWHAB YWHAE ZBTB10 ZBTB20 ZBTB38 ZBTB4 ZBTB40 ZC3H10 ZC3HC1 ZCCHC8 ZFAT ZFHX3 ZFP36L1 ZFP42 ZFP64 ZFPM2 ZFYVE28 ZMIZ1 ZMYM4 ZMYND11 ZNF148 ZNF165 ZNF175 ZNF23 ZNF335 ZNF34 ZNF367 ZNF385D ZNF410 ZNF438 ZNF462 ZNF511 ZNF608 ZNF609 ZNF621 ZNF655 ZNF696 ZNF704 ZNF706 ZNF839 ZNHIT6 ZSWIM6 ZYX ZZZ3

Column: 41467_2023_39527_MOESM13_ESM.xlsx-Antibodies-Target
Caption: shRNA and sgRNA sequences used for single validation studies are listed in Supplementary Data **9**  Supplementary Data 9
Genes (9): CTCF FOSL1 JUN MITF PAX3 SOX10 TEAD4 TFAP2A YAP1

Column: 41467_2023_39527_MOESM13_ESM.xlsx-sgRNAs-Target
Caption: shRNA and sgRNA sequences used for single validation studies are listed in Supplementary Data **9**  Supplementary Data 9
Genes (12): AAAS FOSB FOSL1 KEAP1 MYC NDC1 NR2F2 NR4A3 PAX3 RPL14 SOX10 YAP1

Column: 41467_2023_39527_MOESM13_ESM.xlsx-Probes-Target
Caption: shRNA and sgRNA sequences used for single validation studies are listed in Supplementary Data **9**  Supplementary Data 9
Genes (24): AAAS AMOTL2 CCN1 CCN2 FOSB FOSL1 GAPDH JUN KEAP1 MYC NDC1 NR2F2 NR4A3 PAX3 PMEL POLR2F RASGRP3 SOX10 TFAP2A VGLL1 VGLL2 VGLL3 VGLL4 YAP1

Column: 41467_2023_39527_MOESM12_ESM.xlsx-Sheet1-Closest_TSS
Caption: comprised a larger portion of putative distal regulatory elements (Fig. 3b, c; Supplementary Data **8**)  Supplementary Data 8
Genes (271): AAAS AARS2 ABCB9 ABCC3 ADAT2 AGK ALCAM ANO6 AP2M1 ARHGAP29 ATR BACH1 BANF1 BCAR1 BCL3 BIRC3 BLK BNIP1 BOD1L1 BRAP BRIX1 C11orf68 C3orf38 CALM1 CBX4 CCDC59 CCND1 CCNL1 CCNT1 CDC73 CDK12 CENATAC CENPP CEP120 CEP135 CIAO2B CMTR2 COA5 COPG1 COQ4 CPSF1 CPSF4 CRBN CUX1 DCP1A DDX1 DDX23 DDX3X DDX49 DDX55 DHX29 DMAP1 DNAAF10 DPAGT1 DPH1 DRAP1 EDC4 EEF1A1 EIF3M EIF4A1 EIF4A2 ELF1 ERBB2 ERCC6L2 ERH EXOSC4 EXOSC6 FNTB FOSB FOSL1 FOXM1 FXN GATB GFM1 GFM2 GINS1 GINS3 GOSR2 GPN3 GPRIN1 GPX4 GTF3C3 GTF3C5 HARS1 HNRNPF HSP90AB1 HSPB8 HSPD1 IARS1 ILK IMP3 INO80B INO80C INTS1 INTS14 IPO13 IPO4 IST1 ITGB1 ITGB1BP1 JUN KANSL3 KCNS3 KEAP1 KIAA0586 KLF10 KMT2A KMT2D KRR1 KRT8 LARS1 LEKR1 LIF LRR1 LSM5 MAT2A MATN2 MB MCL1 MDM4 MECOM MED18 MED23 MEF2C METTL8 MIDN MITF MRPL48 MRPL53 MRPS15 MRPS18C MRPS33 MTSS2 MYC MYEOV MYOF MYPN NAB2 NAE1 NBN NDC1 NEMF NFE2L1 NIP7 NLE1 NOL8 NR2F2 NR4A3 NSFL1C NSL1 NUDCD3 NUF2 NUP107 NUP37 NUS1 NUTF2 OGT OPA1 OR6S1 PAN2 PCBP2 PCID2 PDCD10 PFKM PHAX PHF3 PHIP PICK1 PIGV PIKFYVE PKM PLAUR PLB1 PMEL POC1A POLE3 POLR2A POLR2C POLR3B PPIL1 PPP1R15A PRMT5 PRR11 PTPA PTPN11 PUM2 RAB11FIP1 RAB5B RACK1 RANBP2 RASGRP3 RBM25 RBM28 RBM48 RPGRIP1L RPIA RPL18 RPL23 RPL29 RPS12 RPS29 RPS6KA3 RRAS2 RRM2 RSRC2 RTTN SACM1L SEC22B SEMA3C SF3B6 SKA2 SKIDA1 SLC29A3 SLC33A1 SLC35B1 SLC35B2 SMG8 SNAPC5 SNRPC SNRPE SOX10 STOML2 STPG4 STUM STX11 STX18 SUPT16H SUPT7L SURF6 TAF11 TARS1 TBC1D1 TBL3 TBX3 TERF2 TFAP2A THOC6 TLE1 TM4SF18 TMEM242 TNPO1 TOX4 TPK1 TRAPPC9 TRMT5 TSC1 TSEN15 TUBGCP3 U2SURP UBC USP15 USP5 USPL1 UTP3 VAC14 VPS28 VPS51 WBP11 WDR36 WDR43 ZBTB10 ZC3H10 ZC3HC1 ZCCHC8 ZFAT ZFP36L1 ZMIZ1 ZMYM4 ZNF148 ZNF335 ZNF34

Column: 41467_2023_39527_MOESM12_ESM.xlsx-Sheet1-Closest_TSS_nr
Caption: comprised a larger portion of putative distal regulatory elements (Fig. 3b, c; Supplementary Data **8**)  Supplementary Data 8
Genes (240): AAAS AARS2 ABCB9 ABCC3 AGK ALCAM ANO6 AP2M1 ATR BACH1 BANF1 BCAR1 BCL3 BIRC3 BLK BNIP1 BOD1L1 BRAP BRIX1 C12orf60 C3orf38 CALM1 CBX4 CCDC59 CCND1 CCNL1 CCNT1 CDC73 CDK12 CENATAC CENPP CEP120 CES2 CMTR2 COA5 COPE COPG1 COQ4 CPSF1 CPSF4 CRBN CUL4A CUX1 DCAF17 DCP1A DDX1 DDX23 DDX3X DDX55 DHX29 DMAP1 DPAGT1 DPH1 EDC4 EIF3M EIF4A1 EIF4A2 ELF1 ERBB2 ERH EXOSC4 EXOSC6 FNTB FOSB FOSL1 FOXM1 FTO FXN GATB GFM1 GINS1 GINS3 GOSR2 GPN3 GPRIN1 GPX4 GTF3C3 GTF3C5 HARS1 HELQ HNRNPF HOMER3 HSP90AB1 HSPB8 HSPD1 IARS1 ILK IMP3 INO80B INO80C INTS1 INTS14 IPO13 IPO4 IST1 JUN KANSL3 KCNS3 KEAP1 KLF10 KMT2A KNTC1 KRR1 KRT8 LARS1 LIF LRR1 LSM5 MAT2A MB MCL1 MDM4 MED18 MED23 MIDN MRPL48 MRPL53 MRPS15 MRPS33 MYC MYEOV MYPN NAB2 NAE1 NBN NDC1 NEMF NFE2L1 NIP7 NLE1 NR2F2 NR4A3 NSFL1C NSL1 NUDCD3 NUF2 NUP107 NUP37 NUTF2 OGT OPA1 OR6S1 PAN2 PCBP2 PDCD10 PEX1 PFKM PHAX PHF3 PIGV PIKFYVE PKM PLAUR PLB1 PMEL PNO1 POC1A POLE3 POLR2A POLR2C POLR3B PPIL1 PRR11 PTPA PTPN11 PUM2 RAB11FIP1 RAB2B RAB5B RACK1 RANBP2 RBM25 RBM28 RPIA RPL23 RPL29 RPS12 RPS2 RPS6KA3 RRAS2 RRM2 RTTN SACM1L SEC22B SEMA3C SF3B6 SKA2 SKIDA1 SLC29A3 SLC33A1 SLC35B1 SLC35B2 SLC38A6 SMG8 SNAPC5 SNRPC SNRPE SOX10 SPHK2 STOML2 STPG4 STUM STX11 STX18 SUPT16H SUPT7L SURF6 TAF11 TARS1 TBL3 TBX3 TERF2 TFAP2A TM4SF18 TMEM242 TNPO1 TOB1 TPK1 TRAPPC9 TSC1 TSEN15 TUBGCP3 UBC USP15 USP5 USPL1 UTP3 VAC14 VPS28 VPS51 WDR36 WDR43 ZC3H10 ZCCHC8 ZFAT ZMIZ1 ZMYM4 ZNF148 ZNF335 ZNF34

Column: 41467_2023_39527_MOESM12_ESM.xlsx-Sheet1-Putative_target_gene
Caption: comprised a larger portion of putative distal regulatory elements (Fig. 3b, c; Supplementary Data **8**)  Supplementary Data 8
Genes (34): AAAS ARHGAP29 ATR BACH1 BCAR1 BRAP CCND1 CDK12 FOSB FOSL1 HNRNPF INO80B INO80C JUN KEAP1 KRT8 MCL1 MDM4 MED23 MITF MYC NDC1 NR2F2 NR4A3 NUP37 PAX3 PMEL PRMT5 RASGRP3 RPS6KA3 SOX10 TFAP2A TPK1 YAP1
